Paper: PMC5477423
Gene lists read by software from the paper's tables and supplementary files (Rummagene). Names were converted to human gene symbols, whatever the organism studied; row order is not kept.

Column: v1.xml-Table_1-Target
Genes (10): ALPL, IBSP, COL2A1, MYOD1, GAPDH, COL10A1, COL1A1, BGLAP, FABP4, SOX9

Column: v1.xml-Table_2-Target
Genes (9): COL10A1, BGLAP, COL1A1, IBSP, COL2A1, MYOD1, SOX9, FABP4, ALPL
